Gene lists read by software from the paper's tables and supplementary files (Rummagene). Names were converted to human gene symbols, whatever the organism studied; row order is not kept.

Genes (27): MAP2K7, MAP2K6, IRAK4, JUN, NFKB1, NFKBIA, RAC1, MAP3K8, MAP2K4, MAP2K1, IRAK1, TICAM1, MAP3K7, FADD, CHUK, FOS, ECSIT, TRAF3, TRAF6, MAP2K3, CASP8, TLR3, RELA, TOLLIP, TAB1, RIPK1, TAB2
Column: 12864_2019_6177_MOESM2_ESM.xlsx-TLR_signalling-Gene_name
Caption: across most metazoan lineages were present in the transcriptome of L. orbiculatus (Additional file **2**)  Additional file 2. Genes involved in immunity – Tables summarising the genes putatively involved in L. orbiculatus immunity

Genes (23): IRF5, IKBKG, IL12B, SPP1, CCL5, TLR8, TLR2, TICAM1, TLR6, IKBKE, TLR5, CXCL8, TLR4, IRF7, CCL4, CCL4L2, CXCL10, STAT1, CCL4L1, CXCL11, TLR9, IKBKB, CXCL9
Column: 12864_2019_6177_MOESM2_ESM.xlsx-TLR_signalling-Unnamed_15

Genes (38): CASP7, RIPK1, MAP2K1, TNFAIP3, TAB1, DNM1L, NFKB1, ATF4, MAP3K14, TRAF3, TRADD, PTGS2, FADD, ATF6B, BIRC2, PGAM5, MAP3K5, DAB2IP, CASP3, FOS, JUN, FAS, RPS6KA5, TAB2, MAP2K3, MAP2K4, TRAF2, CASP8, MAP3K7, MAP2K7, TNF, MAP2K6, CASP10, NFKBIA, CHUK, MMP14, ATF2, TRAF1
Column: 12864_2019_6177_MOESM2_ESM.xlsx-TNF_signalling-Gene_name

Genes (23): BAMBI, BMP2, SMAD1, RBL1, ACVR2B, PITX2, SMAD6, SMAD7, INHBB, CREBBP, SKP1, BMPR2, TFDP1, MYC, ACVR1, RHOA, TGFBR1, BMPR1B, CUL1, SMAD4, BMP7, RBX1, FST
Column: 12864_2019_6177_MOESM2_ESM.xlsx-TGF-beta-Gene_name

Genes (32): POLR3G, POLR1D, POLR3F, POLR3C, ZBP1, NFKB1, POLR3B, NFKBIB, RIGI, POLR3H, POLR2H, IRF7, RELA, POLR3A, IRF3, TBK1, POLR2L, RIPK1, POLR3D, TREX1, POLR2K, POLR3E, CHUK, NFKBIA, POLR3K, STING1, CGAS, POLR1C, ADAR, POLR2F, CASP1, POLR2E
Column: 12864_2019_6177_MOESM2_ESM.xlsx-Cytosolic_DNA_sensing-Gene_name

Paper: PMC6836662
